Paper: PMC3702571
Source: Rummagene, which extracts columns of genes from supplementary tables. Genes are given as human symbols even where the study used another organism, and not in the table's order.

Column: pone.0068361.s003.doc-0-Gene_symbol
Caption: 173 donors (Tables S1 and S2) by qPCR using TaqMan® probes and primer sets (**Table S3**)  TaqMan gene expression assays used in the study. (DOC)  Click here for additional data file
Genes (10): ABL1, ATM, ATR, BRCA1, CHEK1, GUSB, MDM4, NBN, PPIA, TP53
